Paper: PMC12733159
Gene lists read by software from the paper's tables and supplementary files (Rummagene). Names were converted to human gene symbols, whatever the organism studied; row order is not kept.

Column: ijerph-22-01770.nxml-Table_4-Unnamed_0
Genes (6): KRT1, KRT10, KRT16, KRT19, KRT4, KRT7

Column: ijerph-22-01770.nxml-Table_2-Unnamed_0
Genes (9): KRT1, KRT10, KRT16, KRT19, KRT25, KRT31, KRT34, KRT4, KRT7
